Paper: PMC3986091
Gene lists read by software from the paper's tables and supplementary files (Rummagene). Names were converted to human gene symbols, whatever the organism studied; row order is not kept.

Column: pone.0094550.pdf-1-Symbol
Genes (42): ALOX5AP, BST1, C5AR1, CCL24, CCR1, CCR2, CD14, CLEC4E, CLEC5A, CSF1R, CSF3R, CXCL3, CXCR2, CYBB, F10, F13A1, FCGR3A, IL1B, ITGAM, LCN2, LILRB3, LOX, MMP8, MMP9, MSR1, NLRP3, PLA2G7, PTAFR, S100A8, S100A9, SERPINA3, SGMS2, SIGLEC8, SLC11A1, SLFN12L, SLPI, TGFBI, TLR7, TNF, TREM1, VCAN, VSIG4

Column: pone.0094550.pdf-2-Symbol
Genes (9): CD5L, FPR1, HSPD1, MAFB, MS4A1, NR1I4, OLFM4, PRAM1, TMEM176B
